Source: Rummagene, which extracts columns of genes from supplementary tables. Genes are given as human symbols even where the study used another organism, and not in the table's order.

Genes (223): A1CF, ABCG2, ACKR3, ACOX2, ACTN1, ADD3, AGR2, AKR1C1, AKR1C2, ALDH7A1, ANXA1, ANXA10, ANXA13, ANXA4, APOH, AQP3, ARRB2, ARSL, ASB1, ASGR1, ATP1B1, BCAT1, BIN1, BMP4, BNIP3, CA12, CAMK2N1, CAV1, CBLB, CCDC85B, CCN1, CDH1, CDH2, CDH4, CEACAM5, CEACAM6, CHST1, CHST15, CIDEC, CLU, CNTN1, COBL, COL4A2, COL5A1, COL7A1, COPS8, CORO1C, CP, CREB3L2, CRISPLD2, CST1, CXADR, CXCL2, CYP4F12, DAPK1, DDC, DHX30, DKK1, DKK3, DLC1, DOK4, DSP, DUSP5, EFEMP1, EIF3K, ELF3, ELMO1, ERBB3, ETHE1, ETS2, F5, FGA, FGB, FGFR4, FGG, FHOD3, FLNA, FOXD1, FOXF2, FPR1, FSCN1, FXYD2, FYN, G0S2, GADD45A, GAL3ST1, GCNT3, GFPT2, GGT5, GLDC, GLRX, GPC1, GPRC5A, GPX2, GPX3, GRB10, H2BC12, HEG1, HGD, HHEX, HLA-DMB, HPCAL1, HTRA1, IGFBP1, IGFBP3, IGFBP4, IGFBP7, IL11, INSL4, IQGAP2, IRS1, IRS2, ISG20, ITGA5, ITGB3, IVNS1ABP, JUP, KCNK1, KRT18, KRT19, KRT8, KYNU, LAMA3, LBH, LCN2, LGALS1, LGALS2, LOXL2, LSR, LTBP1, LYPD1, MACROH2A1, MAGEA3, MAGEA6, MAP7, MARCKSL1, MCAM, MFGE8, MGST2, MICAL2, MID1, MMP2, MRC2, MT-ND5, MT1G, MT1H, MT1X, MT2A, MTUS1, MYL9, MYLK, NAMPT, NBL1, NEFL, NMI, NPC2, NTS, NUAK1, PALLD, PCSK6, PDGFA, PDLIM7, PLA2G4A, PLS1, POLR1E, PSMB8, PTGS2, PXDN, RASSF9, RHOF, RPIA, RPS4Y1, RPS6KA2, RRAD, S100A10, S100A2, S100P, SCNN1A, SERINC5, SERPINA1, SERPINE1, SERPINE2, SFRP1, SGK1, SH3BP4, SLC1A3, SLC20A1, SLC23A2, SLC2A3, SLC7A7, SLPI, SNAI2, STAT4, STK25, TACC2, TAGLN, TCEA2, TF, TFF1, TFPI2, TGFB1I1, TM4SF20, TM4SF4, TM4SF5, TMEM158, TPM1, TRAM1, TRIO, TSPAN7, TUBA4A, TUFT1, UGT1A4, UGT1A6, UPK1B, VAMP8, VCL, VEGFA, VIM, VLDLR, XBP1, ZFP36L1, ZNF185, ZYX
Column: 1471-2164-9-521-S4.xls-Additional_File_4-Unnamed_1
Caption: Gene expression profiles were generated in plateau phase A5**4**  Additional file 4Differentially expressed transcripts in A549 ρ0 and A549 cells grown in culture. Probe sets showing differential expression in cultured A549 ρ0 and A549 cells are provided  Click here for file

Genes (422): AADAC, ABCF2, ABHD2, ABT1, ACAT1, ACBD3, ACLY, ACOT7, ADA, ADGRG1, ADH5, ADIPOR1, ADSL, AHCY, AHNAK2, AIMP2, AK2, ALDOC, ALG13, ALMS1, ALOX5, ANAPC15, ANKRD10, ANXA3, ANXA6, AP2S1, APPBP2, APRT, AQP1, ARFGEF1, ARL1, ARMCX3, ASXL2, ATL2, ATP5MJ, ATP7A, ATP8B1, ATP9A, ATR, BABAM1, BAZ1A, BAZ2B, BIRC2, BIRC5, BPTF, C19orf53, C1QBP, C5orf15, CAPG, CCDC47, CCT3, CCT5, CCT7, CD2AP, CD320, CD44, CD58, CDC25C, CDC45, CDK16, CDK5, CENPA, CENPM, CERT1, CFI, CFLAR, CHCHD2, CHD9, CIAO2B, CKS1B, CLIC1, CLPP, CNOT2, COA1, COCH, COPE, COPS6, COX5B, COX8A, CREB1, CSNK2B, CTSS, CXCL8, CYC1, DAB2, DBT, DCLRE1C, DCPS, DDT, DHPS, DICER1, DLAT, DNAJC15, DSG2, DST, DUSP1, DYNC1LI2, DYNLT3, EI24, EIF2B4, EIF3A, EIF3I, EIF4A1, EIF4H, EIF5B, ELAVL1, ELF1, ELOA, EMC6, EMC9, EMG1, ENO1, EPAS1, EPM2AIP1, EPS8, ERCC1, ERLIN1, EXOC1, EXOSC4, FANCL, FARSA, FBXO28, FBXW12, FH, FKBP1A, FOXP1, FRYL, FTO, FUBP1, GADD45GIP1, GALNS, GALNT12, GALNT14, GALNT7, GART, GCC2, GEMIN4, GGNBP2, GINS2, GLRX3, GMPS, GOLGA4, GOLGB1, GOLPH3L, GRB10, GRPEL1, H2AZ1, HADH, HAX1, HCCS, HDGF, HDHD5, HELLS, HMGA1, HMGN2, HMOX2, HNRNPA3, HNRNPH3, HPGD, HSD17B10, HSP90AB1, ID2, IDE, IFRD2, ILF2, IMPDH2, IPO7, ITGA6, ITSN2, KAT8, KCNJ16, KDELR2, KIAA0232, KIDINS220, KIF5B, KLC1, KLF4, KRIT1, KRT17, KTN1, LAMB3, LAMP1, LAPTM4A, LARS2, LAS1L, LDOC1, LEPROT, LGALS1, LPP, LRRFIP1, LSM4, LUC7L3, MACF1, MAF, MAST4, MBNL1, MCM5, MDH2, MED13, MET, MIA3, MON2, MPZL1, MRPL11, MRPL12, MRPL18, MRPL22, MRPL23, MRPL24, MRPL35, MRPL4, MRPS14, MRPS16, MRPS27, MRPS30, MRTFB, MTCH2, MTDH, MTHFD1, MTSS1, MYCBP2, MYO6, MYOF, N4BP2L2, NADK, NDRG3, NDUFA1, NDUFA6, NDUFA9, NDUFB8, NDUFS3, NEBL, NKTR, NME1, NOP16, NQO1, NUDT21, NUP93, OFD1, OPHN1, OSBPL8, PAFAH1B1, PAICS, PARL, PBLD, PCM1, PCNT, PCNX2, PCSK5, PDCD6, PDE4C, PDHA1, PDIA6, PDSS1, PGF, PGK1, PHB1, PIK3C2A, PIKFYVE, PIMREG, PLEKHA5, PLLP, PLSCR4, PNISR, POLD2, POLR2E, POLR2L, POLR3K, PPIA, PPIG, PPP1CA, PPP3CA, PREP, PRKACB, PRKCI, PRMT5, PRPF40A, PRPF6, PRRC2C, PRSS3, PSMB1, PSMB2, PSMB3, PSMB4, PSMB5, PSMB6, PSMC3, PSMD2, PSMD4, PSME3, PUM2, PURA, QPCT, RAB3GAP2, RALGAPA1, RANBP1, RANBP2, RAP1B, RAP2A, RAPGEF2, RBBP6, RBM39, REEP5, RFC2, RFK, RITA1, RNF141, RO60, ROBO2, ROCK1, RPA3, RSRP1, RUFY3, RUVBL2, RYBP, S100A4, SAMM50, SAR1A, SCAF11, SDHA, SEC24A, SEC62, SEC63, SENP6, SERP1, SF3B5, SFN, SFPQ, SH3GLB1, SLC12A7, SLC25A15, SLC25A16, SLC27A5, SLC30A1, SLC35E1, SLC7A11, SLCO1B3, SLK, SLTM, SMC4, SNRNP40, SNU13, SOX9, SP3, SPAST, SREK1, SRM, SRRM2, SRSF7, SSRP1, ST6GAL1, STIP1, STK38, STX10, STYXL1, SUCLG1, SYNE2, SYNGR1, SYNGR3, TASOR, TASOR2, TAX1BP1, TBCB, TCN1, TENT2, TFRC, THBD, THUMPD1, TIA1, TIMM10, TIMM17B, TIMM23, TLK1, TMBIM4, TMEM123, TMEM41B, TNFAIP3, TNFRSF10B, TNFRSF1A, TNNT1, TNPO1, TOMM22, TP63, TRA2A, TRAPPC4, TRIM24, TRMT5, TSNAX, TSPAN8, TTC3, TUBD1, TUBG1, TXNL4A, TYMS, UBE2D2, UBXN4, UCK2, UQCRC1, UQCRH, URI1, USP34, USP47, VCAN, VGLL4, VKORC1, VPS13B, VPS13C, WAPL, WDR77, WNK1, WWTR1, YES1, YIPF6, YKT6, ZBTB20, ZBTB38, ZDHHC17, ZFP36L2, ZMYM2, ZNF148, ZNF160, ZNF638
Column: 1471-2164-9-521-S13.xls-Additional_File_13-Unnamed_2
Caption: to a robust 90% of the variance observed in the data set (Additional File **13**)  Additional file 13Probe sets where 90% or more of the variance in gene expression profiles is influenced by growth conditions. Probe sets where 90% or more of the variance in gene expression profiles is influenced by growth conditions are provided  Click here for file

Genes (321): ABCC1, ABITRAM, ACADVL, ACKR3, ACOX2, ACTN1, ADCY3, ADGRE1, ADGRL2, AGPAT2, AGR2, AKAP12, AKR1B1, ANK3, ANXA10, ANXA4, APOH, APOL6, AQP3, AQR, ARHGEF18, ASPM, ATP10A, ATP2A2, ATP6V0E2, ATP6V1E1, AUTS2, B2M, BABAM2, BASP1, BCAT1, BLM, BRD3, C1R, C2CD2, CAMK2N1, CAV2, CCL2, CD47, CD99, CEACAM5, CEACAM6, CEMIP2, CENPF, CHMP5, CHST15, CNTN1, COBL, COL18A1, COL6A1, COL6A2, CREB3L2, CRIP2, CRTAP, CST1, CSTA, CTSD, CTSV, CUX1, CXADR, CYFIP1, CYP1B1, CYP26B1, CYRIA, DAPK1, DDIT3, DDX10, DDX3Y, DEAF1, DHRS3, DKK1, DKK3, DLC1, DNMBP, DPYSL2, DUSP6, EDN1, EEF1D, EFEMP1, EGLN3, ENTPD6, ERBB3, ERP44, ETHE1, EXOC7, FADS2, FAM13A, FAM50A, FBN1, FGA, FGB, FHL1, FHOD3, FLNA, FLRT3, FPR1, FST, FTH1, FXYD2, FYN, G0S2, GABRE, GADD45A, GCLC, GCLM, GFPT1, GFPT2, GGT5, GHITM, GLDC, GNG11, GNG4, GPAA1, GPC1, GPRC5A, GPX3, GRHPR, GRIK2, GRIP2, GSDME, GTF2A2, H1-2, H2BC12, H2BC5, H4C3, HEG1, HEXIM1, HIF1A, HK1, HLA-A, HLA-B, HLA-C, HLA-DMB, HLA-E, HLA-F, HLA-G, HMGA2, HNRNPL, HSPA1A, HSPH1, HYAL1, IDS, IER5, IFFO1, IFI16, IFITM3, IFRD1, IGF1R, IGFBP4, INSL4, IQGAP2, IRAK1, IRS2, ISG20, ITGA3, ITGB3, IVNS1ABP, KANK1, KDM5B, KDM5D, KIF11, KRT18, KRT8, KRT81, LAMP1, LAMP2, LGALS2, LGALS3BP, LIPA, LONP1, LSM14A, LSR, LYPD1, MAGEA3, MAGEA6, MAPK1IP1L, MARCKSL1, MCAM, MCFD2, MEST, MFGE8, MFSD12, MICAL2, MID1, MISP, MKI67, MLPH, MMP2, MPPE1, MT-ND5, MTHFD2, MTUS1, MYLK, NAMPT, NANS, NAP1L1, NBL1, NEO1, NET1, NIBAN1, NME3, NPC2, NPR3, NR4A2, NRG1, NTRK3, NTS, NUPR1, OAS1, OASL, OGT, OLFML2A, P3H3, PAK4, PARD3, PCK2, PCOLCE2, PDE8A, PDGFC, PDGFRL, PEG10, PER2, PHLDA3, PHYH, PITX1, PKD1, PLAAT4, PLAU, PLAUR, PLIN2, POLR1E, PPP1R3C, PPP6C, PRKCA, PRPF4, PSENEN, PSIP1, PSMB10, PSMB8, PSMB9, PSME2, PTOV1, PXDN, RAB11A, RAD23B, RASSF2, RASSF9, RCN1, RDX, RFNG, RHOF, RNF187, RPL28, RPL36, RPS4Y1, RPS6KA2, RRAD, S100A10, S100A13, SCRN1, SERPINA1, SERPINE2, SFSWAP, SGSH, SHMT2, SIL1, SINHCAF, SIPA1L3, SLC12A2, SLC1A4, SLC2A3, SLC38A2, SLC6A15, SMAD6, SMARCA2, SNAI2, SPINT2, SQLE, SRSF6, STAC, STK17A, SYNCRIP, SYNGR2, TBL1X, TBXAS1, TCEA1, TCIRG1, TF, TFF1, TFPI2, TGFBR2, TGM2, TMCC1, TMEM8B, TMEM97, TMPO, TOX3, TRAF3IP2, TRIB3, TSKU, TSPAN7, TUSC3, UBD, UBE2L6, UBL4A, UGT1A4, UGT1A6, UPK1B, USP3, VASP, VIL1, VLDLR, WARS1, XBP1, XPOT, ZBED1, ZC3H4, ZMYND8, ZNF274, ZNF331, ZWILCH
Column: 1471-2164-9-521-S11.xls-Additional_File_11-Unnamed_2
Caption: A549 ρ0 relative to the parental A549 cells that met these criteria (Additional File **11**)  Additional file 11Probe sets where 50% or more of the variance in gene expression profiles is influenced by mtDNA status. Probe sets where 50% or more of the variance in gene expression profiles is influenced by mtDNA status are provided  Click here for file

Genes (40): ADGRG1, ADH5, ADSL, ANKHD1, ATP9A, C1QBP, CD58, CDC45, CDK16, DAB2, DHFR, DICER1, DST, EIF3I, EIF5B, GOLGB1, GRPEL1, LGALS1, MYO6, NME1, NOMO3, NQO1, PLEKHA5, PLSCR4, PSMB2, PSMB5, RPA3, SH3GLB1, SYNGR3, TNNT1, TNPO1, TOMM22, TTC3, UCK2, UQCRC1, VCAN, VPS13C, ZBTB20, ZBTB38, ZNF638
Column: 1471-2164-9-521.nxml--Gene_Symbol
Caption: ρ0 and parental A549 cells grown in culture or in xenograft. Overall, we uncovered **2**  Transcripts where 97% of the variance in gene expression is explained by growth conditionsCSPG2PLEKHA5SH3GLB1LGALS1DSTGOLGB1TNPO1CD58PLSCR4DICER1ANKHD1KIAA0485EIF5BDAB2VPS13CZBTB20ZBTB38TTC3GPR56MYO6ATP9AZNF638TNNT1GRPEL1RPA3UCK2DHFRNME1EIF3S2PCTK1CDC45LMRPL11*ADH5ADSLPSMB5NOMO3NQO1C1QBPUQCRC1PSMB2TOMM22SYNGR3

Genes (707): AARS1, ABCA5, ABCC1, ABCC3, ABHD11, ABITRAM, ACADVL, ACKR3, ACP1, ACTB, ACTR2, ADCY3, ADGRE1, ADGRL2, ADH6, ADM, ADORA1, ADORA2B, AGPAT2, AGT, AHI1, AKAP12, AKAP13, AKR1B1, AKTIP, ALDH3A2, ALDOA, AMACR, AMDHD2, ANK3, ANKLE2, ANP32A, ANP32B, ANPEP, ANXA10, AP2B1, APOL6, AQR, ARHGEF18, ARID1A, ARIH1, ARPC4, ARPP19, ASAH1, ASL, ASNS, ASPH, ASPM, ATF4, ATP10A, ATP13A2, ATP2A2, ATP6V0E2, ATP6V1E1, ATRN, AURKA, AURKB, AUTS2, AXL, B2M, B9D1, BABAM2, BAMBI, BASP1, BDH2, BHLHE40, BHLHE41, BIK, BIRC5, BLM, BLVRB, BRD3, BSG, BTG1, C1R, C2CD2, CA9, CADM1, CALD1, CALM3, CARS1, CASK, CAT, CAV2, CCL2, CCL24, CCN2, CCNB1, CCNB2, CCPG1, CCT2, CD14, CD24, CD38, CD47, CD99, CDC20, CDK2AP1, CDK5RAP3, CDKN3, CEACAM5, CEACAM6, CEMIP2, CENPA, CENPF, CEP350, CEP55, CES1, CFB, CFD, CHMP5, CIRBP, CKS2, CLCN3, CLDN10, CLGN, CLU, CNTN1, COBL, COL16A1, COL18A1, COL4A3, COL6A1, COL6A2, COTL1, CPD, CPT1A, CREG1, CRIP2, CRTAP, CRYM, CSRP2, CST1, CSTA, CTBS, CTDSP2, CTNNA1, CTNNAL1, CTSA, CTSB, CTSC, CTSD, CTSL, CTSV, CUTC, CUX1, CXADR, CXCL1, CXCL5, CYB561, CYFIP1, CYP1B1, CYP26B1, CYP3A5, CYP4F11, CYP4F3, CYRIA, DAPK1, DBN1, DCTN3, DDIT3, DDX10, DDX3Y, DEAF1, DGKD, DHRS1, DHRS3, DHRS9, DIXDC1, DKK3, DLC1, DLGAP5, DNAJB6, DNAJC10, DNMBP, DPYSL2, DSP, DUSP6, DYNLL1, ECM1, EDAR, EDN1, EEF1D, EFEMP1, EFHD2, EFNA1, EGFR, EGLN1, EGLN3, EIF2S2, EIF4EBP1, EMP2, ENDOD1, ENO2, ENO3, ENTPD6, EPCAM, EPHX1, EPRS1, ERMP1, ERP44, EXOC7, F11R, F12, F3, FABP6, FADS2, FAH, FAM13A, FAM171A1, FAM50A, FARP1, FAS, FBN1, FBXO21, FBXO31, FDFT1, FDXR, FHL1, FHOD3, FLRT2, FLRT3, FN1, FNBP1, FOLR1, FOXM1, FPR1, FST, FTH1, FXYD2, FYN, G0S2, GAA, GABRE, GADD45B, GALNT1, GALNT4, GAPDH, GCLC, GCLM, GFPT1, GGH, GGT1, GGT5, GHITM, GINS1, GLDC, GLIPR1, GLRX, GLS, GLUL, GNAQ, GNG11, GNG4, GOLM1, GOT1, GPAA1, GPC1, GPI, GPR137B, GPRC5A, GRB14, GRHPR, GRIK2, GRIP2, GSDME, GSN, GTF2A2, H1-2, H2AX, H2AZ2, H2BC12, H2BC5, H4C3, HEG1, HEXB, HEXIM1, HGD, HHIPL2, HIF1A, HILPDA, HK1, HLA-A, HLA-B, HLA-C, HLA-DMB, HLA-E, HLA-F, HLA-G, HMGA2, HNRNPL, HNRNPM, HSD11B1, HSD17B14, HSD17B8, HSPA12A, HSPA1A, HSPH1, HYAL1, ID3, IDH2, IDS, IDUA, IER3, IER5, IFFO1, IFI16, IFI30, IFI35, IFITM1, IFITM2, IFITM3, IFNGR1, IFRD1, IGF1R, IGF2BP3, IGFBP4, IL32, IMPA2, INAVA, INSL4, IQGAP2, IQSEC1, IRAK1, ISCU, ISG20, ITGA3, ITGB4, ITIH5, ITPRID2, IVNS1ABP, JARID2, JUNB, JUP, KANK1, KCNJ15, KDM3A, KDM5B, KDM5D, KIF11, KIF20A, KLF13, KLF7, KRT14, KRT16, KRT17, KRT18, KRT6B, KRT8, KRT81, LAMC2, LAMP1, LAMP2, LBH, LDHA, LDLR, LGALS3BP, LGALS4, LGMN, LIMK2, LIPA, LONP1, LOXL1, LSM14A, LSR, LURAP1L, LXN, LYPD1, MAGEA3, MAGEA6, MAN2B1, MAP7, MAPK1IP1L, MCFD2, MDFIC, MEST, MFAP5, MFHAS1, MFSD1, MFSD12, MICAL2, MID1, MISP, MKI67, MLPH, MMP10, MMP2, MPPE1, MR1, MRPS12, MSLN, MT-ND5, MTHFD2, MUC1, MUC16, MYH10, MYH9, MYLK, MYO1D, MYO5C, MYRF, N4BP2L2, NAGLU, NAMPT, NANS, NAP1L1, NARS1, NCAPD2, NDRG1, NDUFA13, NDUFA8, NEB, NEO1, NET1, NEU1, NFE2L1, NFKBIA, NHERF1, NIBAN1, NME3, NNMT, NPR3, NPTX1, NQO2, NR0B1, NR1H4, NR4A2, NRCAM, NREP, NRG1, NT5E, NTRK3, NTS, NUCB2, NUDT4, NUPR1, NUSAP1, OAS1, OAS3, OASL, OAZ2, ODC1, OGT, OLFML2A, P3H3, P4HA1, PAK4, PALLD, PAPSS2, PARD3, PCBP2, PCK2, PCLAF, PCOLCE2, PCYOX1L, PDE8A, PDGFC, PDGFRL, PEG10, PER2, PF4, PFKP, PGM1, PHGDH, PHIP, PHLDA3, PHYH, PIGL, PITX1, PKD1, PKM, PKN2, PLA1A, PLAAT4, PLAU, PLAUR, PLEC, PLEK2, PLEKHB2, PLIN2, PLK1, PLPP1, PODXL, POLR1D, POR, PPARG, PPBP, PPP1R3C, PPP1R9A, PPP6C, PRC1, PRKCA, PROS1, PRPF4, PSAP, PSAT1, PSENEN, PSIP1, PSMB10, PSMB7, PSMB8, PSMB9, PSME2, PTBP3, PTGES3, PTOV1, PTTG1, PXDN, PYCARD, PYGB, PYGL, RAB11A, RAB20, RAB29, RAB31, RAB38, RAB8A, RABGGTB, RAD23B, RAI14, RARRES1, RASGRP1, RASSF2, RBCK1, RBKS, RBMX, RBP4, RC3H2, RCN1, RDX, RFNG, RGCC, RGS2, RHOF, RHOQ, RNF128, RNF187, RNF20, ROBO1, RPL28, RPL36, RPL5, RPS4Y1, RRAD, RUNX1, S100A10, S100A13, SAMD4A, SCAF11, SCD, SCPEP1, SCRN1, SDC4, SEL1L, SERPINA3, SERPINE2, SERPINF1, SERTAD3, SET, SFPQ, SFRP1, SFSWAP, SGSH, SHMT2, SIDT1, SIL1, SINHCAF, SIPA1L3, SLC12A2, SLC16A3, SLC17A3, SLC1A1, SLC1A4, SLC23A2, SLC25A3, SLC2A1, SLC2A3, SLC38A2, SLC6A15, SLC7A11, SLC7A7, SMAD3, SMAD6, SMARCA2, SMURF2, SNRPF, SOCS2, SOX17, SOX4, SPAG16, SPAG5, SPARC, SPATS2, SPDL1, SPINT2, SPP1, SPRY2, SPTBN1, SQLE, SQSTM1, SRPX, SRPX2, SRSF3, SRSF6, SRSF9, ST3GAL5, STAC, STC1, STC2, STIP1, STK17A, STMN1, STRA6, STX3, SULT1A1, SULT1A2, SYNCRIP, SYNGR2, TAGLN, TARBP1, TBC1D2, TBL1X, TBXAS1, TCEA1, TCF7L1, TCIRG1, TCN1, TES, TF, TFF1, TFPI2, TGFBR2, TGM2, TGOLN2, THBS1, THBS3, THSD4, TIMP4, TJP1, TJP2, TK1, TMC5, TMCC1, TMEM47, TMEM50A, TMEM87A, TMEM8B, TMEM97, TMPO, TNFAIP2, TNFAIP6, TNFAIP8, TNFSF10, TOP2A, TOR1AIP1, TOX3, TPM1, TPM4, TPP1, TPX2, TRAF3IP2, TRAF5, TRAPPC2L, TRIB3, TRMT11, TSKU, TSPAN7, TSTD2, TTC39A, TUBB, TUBB3, TUBB4B, TUSC3, UBD, UBE2L6, UBE2N, UBL4A, UBR4, UGT1A4, UGT1A6, UPK1B, USH1C, USP3, VASH2, VASP, VIL1, VLDLR, WARS1, WEE1, WSB1, XPOT, YARS1, ZBED1, ZBED5, ZBTB20, ZC3H4, ZMAT3, ZMYND8, ZNF185, ZNF189, ZNF274, ZNF281, ZNF302, ZNF331, ZNF586, ZWILCH, ZWINT
Column: 1471-2164-9-521-S7.xls-Additional_File_7-Unnamed_1
Caption: volcano plot. All 948 transcripts that were differentially expressed are listed in Additional File **7**  Additional file 7Transcripts that are differentially expressed in A549 ρ0 and A549 cells grown in xenografts. Probe sets showing differential expression in A549 ρ0 and A549 xenografts are provided  Click here for file

Genes (54): ADM, AK2, ALDOC, BHLHE41, BNIP3, BNIP3L, CA9, COX4I1, CXCL12, CXCR4, DDIT4, EGLN1, EGLN3, ENG, ENO1, ENO2, GAPDH, HIF1A, HILPDA, HK1, HMOX1, HYOU1, ID2, IGFBP1, IGFBP2, IGFBP3, LCT, LDHA, LONP1, MDK, MXI1, P4HA1, P4HA2, P4HTM, PDK1, PFKFB3, PFKL, PGK1, PKM, PLOD2, PMAIP1, PTGS2, RNF7, SLC2A1, TCF3, TERT, TF, TFF3, TFRC, TGM2, TPI1, VEGFA, ZEB1, ZEB2
Column: 1471-2164-9-521-S6.xls-Additional_File_6-Unnamed_1
Caption: We began our analyses by focusing on a group of 95 probe sets representing **6**  Additional file 6Analysis of HIF-1 responsive genes in A549 ρ0 and A549 cells. Gene expression profiles of HIF-1 responsive genes in A549 ρ0 and A549 cells are provided  Click here for file

Paper: PMC2612029 (part 2 of 2)
